Source: Rummagene, which extracts columns of genes from supplementary tables. Genes are given as human symbols even where the study used another organism, and not in the table's order.

Genes (1): HSD17B10
Column: ijms-24-17604.nxml--Acronym

Paper: PMC10743717
